Paper: PMC4090119
Gene lists read by software from the paper's tables and supplementary files (Rummagene). Names were converted to human gene symbols, whatever the organism studied; row order is not kept.

Column: pone.0100340.s006.doc-0-Genesymbol_lncRNA2
Caption: mRNAs and nine lncRNAs (TI17313, TI13831, TI10124, TI18382, TI21327, TI18318, TI22687, TI09485, and ASK00420; (**Table S4**)  The node information of EZH2 sub-network in the coexpression network of para-tumor group.(DOC)  Click here for additional data file
Genes (11): CDK2, MCM4, TPX2, H2BC21, PTTG1, MCM2, CDKN2A, PCNA, TYMS, TOP2A, DEK
